Paper: PMC2194671
Gene lists read by software from the paper's tables and supplementary files (Rummagene). Names were converted to human gene symbols, whatever the organism studied; row order is not kept.

Column: 1746-6148-3-28.nxml--Gene
Caption: contigs. For VCL, a polymorphic microsatellite became available through personal communication with P.Stabej (Table **3**)  Polymorphic microsatellite markers for canine DCM candidate genes1ACTCCAV1CSRP3LMNAMYH7TNNI3TPM1VCL
Genes (8): VCL, MYH7, TPM1, CSRP3, TNNI3, ACTC1, CAV1, LMNA
